Source: Rummagene, which extracts columns of genes from supplementary tables. Genes are given as human symbols even where the study used another organism, and not in the table's order.

Genes (11): CCL3 CHI3L1 CSF1 CSF3 CX3CL1 IL15 IL1RN IL27 IL7 IL9 VEGFA
Column: ActaDv-106-0159-s0002.pdf-0-Abbreviations

Paper: PMC13527610
